Paper: PMC10806268 (part 48 of 167)
Source: Rummagene, which extracts columns of genes from supplementary tables. Genes are given as human symbols even where the study used another organism, and not in the table's order.

Column: mmc5.xlsx-h_all_v2022_1_Hs_symbols-Unnamed_132
Genes (1445): AAK1, ABCA2, ABCC1, ABCG5, ABHD16A, ABHD8, ABL1, ACACB, ACAP3, ACAT1, ACE, ACER2, ACHE, ACP4, ACSL1, ACSL6, ACSS2, ACTA1, ACTB, ACTG2, ACTR8, ACVR1B, ACVR2B, ADAM17, ADAMTSL2, ADAP2, ADARB1, ADCY4, ADCYAP1R1, ADD2, ADGB, ADGRB3, ADGRG1, ADORA1, ADORA2A, ADRA2A, AGBL2, AGBL4, AGO2, AGT, AGXT, AIFM1, AIP, AIPL1, AKAP4, AKIRIN1, AKR1B15, AKR1D1, AKT1, ALAS1, ALK, ALKBH8, ALYREF, AMD1, AMER1, AMFR, AMH, AMOT, AMPD2, ANAPC13, ANAPC16, ANAPC2, ANGPT1, ANK3, ANKRD27, ANKRD9, ANKZF1, ANXA1, ANXA11, ANXA2, ANXA6, AP2M1, APC, APCS, APH1A, APLNR, APOA1, APOB, APOC4, APP, APPL2, AQP1, AQP5, AR, ARC, ARCN1, ARF1, ARFGAP1, ARFIP2, ARHGAP12, ARHGAP26, ARHGEF15, ARL6IP1, ARRB2, ARX, ASB3, ATF2, ATG2A, ATG5, ATMIN, ATP1A2, ATP1A4, ATP2A2, ATP2B1, ATP6V0A1, ATP6V1B1, ATP6V1G2, ATP7A, ATRX, AURKA, AURKB, AVP, AXIN2, B3GNT8, B4GALT1, B4GALT3, BAG1, BAG3, BAIAP2, BAIAP2L1, BAX, BBC3, BCAR1, BCL10, BCL2, BCL2L1, BCL7A, BCL7B, BCL9L, BIRC2, BIRC3, BIRC5, BIRC6, BLK, BLZF1, BMI1, BMP2, BMPR1A, BOD1L2, BORA, BPGM, BRCA2, BRK1, BRS3, BST1, BTN3A2, BTNL9, C11orf65, C15orf62, C1QBP, C1QTNF1, C3, C4A, C5AR1, CABP2, CACNA1I, CACNG1, CACNG5, CACNG7, CADM3, CALCB, CALM1, CAMK2D, CAMKMT, CAMSAP2, CAMTA1, CAPN8, CAPRIN1, CAPZB, CASK, CASP1, CASP3, CASP6, CASP7, CASR, CAT, CATSPERD, CATSPERZ, CAV2, CBLB, CCDC154, CCDC85C, CCK, CCL3, CCN2, CCP110, CCR6, CCR7, CD1A, CD2, CD320, CD36, CD3G, CD40, CD46, CD59, CD74, CD80, CD86, CD9, CDC14B, CDC20, CDC26, CDCA5, CDK12, CDK9, CDKN2A, CDON, CDT1, CEACAM1, CENPF, CENPU, CEP250, CEP43, CEP72, CEP97, CFAP221, CFAP44, CFAP53, CFAP69, CFAP70, CFHR2, CHML, CHMP3, CHMP6, CHPF, CHRAC1, CHRD, CHRNA1, CHRNA7, CHUK, CIRBP, CLASP2, CLCN1, CLCN3, CLCN7, CLDN1, CLDN14, CLDN24, CLDN8, CLIC6, CLIP1, CLIP3, CLNK, CLPS, CMBL, CMKLR1, CNGA4, CNOT3, CNOT6L, CNTNAP1, CNTNAP2, COA6, COBL, COL1A1, COL4A2, COL4A5, COL4A6, COL5A2, COPZ2, CORO1A, CORO1B, COX11, COX7A1, COXFA4L2, CPA4, CPE, CPEB1, CPSF4, CPSF6, CPT1C, CPVL, CREBRF, CRHBP, CRK, CRMP1, CRNN, CRX, CRY2, CRYBA2, CSAD, CSF1, CSF3, CSK, CSNK2B, CSRP2, CST3, CSTF1, CTC1, CTCF, CTDSP1, CTNNB1, CTNNBIP1, CTNNBL1, CTPS1, CTSG, CTSV, CUBN, CUX2, CWC22, CXCL1, CXCL10, CXCL11, CXCL9, CXXC1, CYB561D1, CYB5A, CYB5R4, CYBA, CYFIP2, CYLC2, CYP11B2, CYP1A1, CYP1B1, CYP26B1, CYP39A1, CYP4F11, CYP8B1, CYSLTR2, D2HGDH, DAB2, DAB2IP, DACT2, DAPK3, DAZ1, DCAF6, DCP2, DCUN1D3, DCX, DDB2, DDHD1, DDIT3, DDX19B, DDX3X, DDX52, DEFB130A, DEFB4A, DGAT2, DGKG, DGKK, DGKQ, DHRS7B, DHX16, DIS3, DIS3L2, DMAP1, DMD, DMRTC2, DNAAF4, DNAJC13, DNAJC17, DNASE2, DOCK7, DOLK, DPYD, DRD2, DRG1, DTYMK, DUS1L, DUSP10, DUSP29, DUSP6, DYDC2, DYNC1I1, DYNC2H1, DYRK2, E2F8, ECI1, EDNRB, EEF1A1, EEF2K, EFHC1, EFL1, EFNA2, EFNB3, EHD3, EHD4, EIF2S1, EIF4G1, ELANE, ELAVL4, ELK4, ELOVL7, EME2, ENO1, ENPP1, ENY2, EP300, EPAS1, EPB41, EPHA8, EPM2A, EPOR, EQTN, ERAL1, ERCC2, ERCC6, ERN1, ERO1A, ETF1, ETS1, EVC, EVL, EXO1, EXOSC5, EXOSC6, EXOSC7, EXTL2, F2R, F2RL3, FAAH, FABP5, FAM156B, FAP, FARP2, FARSA, FAU, FBLN2, FBXL18, FBXL6, FBXO6, FBXW11, FBXW2, FBXW7, FCGR1A, FCN1, FCN2, FERMT3, FFAR4, FGA, FGF1, FGF10, FGF13, FGF16, FGF2, FGF3, FGFR2, FGFR3, FGFR4, FGG, FIS1, FITM2, FKBP1B, FKBP4, FKTN, FLII, FLT4, FMOD, FNIP1, FOLR2, FOXC1, FOXC2, FOXF1, FOXH1, FOXM1, FOXN4, FOXO1, FRZB, FSTL1, FTO, FUNDC2, FUS, FUT6, FUT7, FXYD3, FXYD5, FYN, FZD4, FZD5, FZD6, GABBR1, GABRA2, GABRA5, GABRG1, GABRG3, GABRP, GAD1, GALNTL6, GAP43, GAPT, GAS1, GAS2, GATA2, GBA2, GBX2, GCM2, GCSAML, GDA, GDF5, GDF7, GEMIN8, GEN1, GHR, GIP, GJA1, GJA8, GJC2, GLB1L2, GLI2, GLI3, GLRA3, GMEB2, GNAO1, GNAQ, GNB2, GNG2, GNG3, GNPAT, GNPTAB, GORASP1, GP1BA, GP1BB, GPBAR1, GPC3, GPC5, GPD1, GPD1L, GPER1, GPR149, GPR37, GPR88, GPX4, GREM1, GREM2, GRIA1, GRIK2, GRIK4, GRIN2C, GRIN2D, GRIN3A, GRIN3B, GRK2, GRM8, GRPEL2, GSK3A, GSK3B, GSN, GSTM2, GSTM3, GTF2A1L, GTPBP4, GTSF1, GUCA1B, GUCY1B1, GZMA, H2AC18, H2AC8, H2AX, H2AZ2, H2BC13, H2BC14, H2BC3, H2BC4, H2BC7, H3C11, H3C15, H3C3, H3C7, H4C1, H4C4, H4C5, H4C9, HAAO, HAVCR2, HBEGF, HCK, HCN1, HCRTR1, HDAC8, HDAC9, HEATR5B, HECTD1, HERPUD1, HES1, HES5, HESX1, HEXB, HGF, HHEX, HID1, HIF1A, HIPK2, HLA-B, HLA-DQA2, HLA-DRB1, HLA-DRB5, HMGB1, HMGCLL1, HMOX1, HNRNPC, HNRNPU, HOXA7, HOXC11, HOXC6, HPX, HRH3, HS3ST3B1, HSD17B6, HSD3B2, HSPA13, HSPB8, HSPD1, HTT, HYCC2, ID1, ID2, IFIH1, IFNA6, IFNAR1, IFNB1, IFNL1, IFRD1, IFT52, IGF1, IGF2, IGF2BP2, IGFBP2, IGSF11, IKBIP, IKBKG, IL13, IL18R1, IL1A, IL1B, IL21, IL23R, IL33, IL36B, IL6, IMPA2, INCENP, ING2, ING4, INHBB, INPP5A, INPP5E, INPP5J, INS, INSIG2, INSR, IQGAP3, IRAK1, IRAK3, IRS2, IRS4, IRX1, IRX3, ISG20L2, ITGA6, ITGAM, ITGB2, ITGB3, ITGB3BP, ITK, ITPA, ITPKB, JAK2, JAK3, JAKMIP1, JAM2, JUN, JUP, KALRN, KANSL1L, KAT2A, KAT7, KCNA6, KCNC2, KCNE1, KCNE5, KCNH4, KCNJ5, KCNK2, KCNMB1, KCNU1, KDM2A, KDM3A, KEL, KHDC3L, KIF18B, KIF26A, KIF5B, KIFAP3, KIFC3, KISS1, KITLG, KLF6, KLHDC2, KLHL2, KLHL25, KLHL40, KLK3, KNTC1, KPNA2, KPNB1, KREMEN2, KRT31, KRT34, KRTAP1-1, KRTAP12-4, LAG3, LAMA1, LAMP1, LAMP3, LAMTOR1, LARP4, LAT, LATS2, LCE1B, LCE6A, LDHAL6B, LEMD2, LEP, LGALS1, LGALS2, LGALS4, LGR5, LHCGR, LHFPL5, LIG4, LIME1, LIMK2, LIN9, LIPI, LMNA, LOC102724971, LOXL2, LOXL3, LPL, LRP1, LRP2, LRP5, LRP6, LRRK2, LRRN3, LSM5, LY86, LYN, MACROD2, MAD1L1, MAG, MAGED1, MAGED2, MAGI2, MALT1, MAML1, MAP1B, MAP2K2, MAP2K5, MAP3K7, MAPK1, MAPK15, MAPK3, MARVELD3, MAST4, MB21D2, MBLAC1, MBTPS2, MC1R, MCF2L, MDM2, MED1, MED7, MEF2D, MEGF8, MEIOC, METRNL, METTL23, MFAP2, MFSD12, MIB1, MIMS2, MINK1, MLH1, MLST8, MMP13, MMP19, MMP27, MOAP1, MORF4L1, MPO, MPST, MREG, MRI1, MRPL19, MRPS9, MT-ND4L, MTBP, MTDH, MTMR12, MTMR2, MUC4, MYBL2, MYDGF, MYH7, MYL4, MYLK, MYLK2, MYO1C, MYO3A, MYOD1, MYOZ1, MYRF, NAA20, NABP2, NCAM1, NCBP1, NCF4, NCKAP1L, NCOR1, NCR3, NDEL1, NDUFA7, NDUFA8, NDUFAF1, NDUFB1, NDUFB6, NDUFB7, NDUFC2, NDUFV2, NECTIN2, NECTIN4, NEDD4, NEIL2, NEK2, NELFB, NES, NETO1, NEUROG1, NF1, NFASC, NFE2L2, NFIB, NGF, NGLY1, NINJ1, NINL, NKD1, NKIRAS2, NKX2-1, NKX3-1, NLGN1, NLGN4X, NLRC4, NLRP1, NLRP3, NLRP7, NOS1AP, NOS2, NOS3, NOTCH1, NOTO, NOX1, NPC1L1, NPHS2, NPM1, NPPC, NPY, NPY5R, NQO1, NR1D1, NR1H4, NR2E1, NR3C1, NR4A1, NR4A2, NRARP, NRG1, NRGN, NRK, NRP1, NRP2, NT5C3B, NTN3, NTN4, NTS, NUBP1, NUDT10, NUMA1, NUP35, NUP42, NUS1, NXPH2, OAS3, OBSL1, OCIAD1, OCRL, ODAM, OFD1, OPN5, OPRM1, OR10H4, OR13C5, OR1L4, OR1N2, OR2M4, OR4F17, OR56A1, OR5A1, OR5M3, OR6C74, ORC3, OSBPL7, OSBPL9, OSM, OXCT1, P2RX7, P2RY1, P2RY11, PACSIN3, PAN2, PAQR3, PAQR7, PARP16, PBK, PBRM1, PCDH15, PCDH8, PCGF5, PCK1, PCK2, PCOLCE2, PDE12, PDE4B, PDE6G, PDGFB, PDGFC, PDGFRA, PDPK1, PDXP, PDZD7, PECAM1, PFDN2, PFKFB1, PGF, PGLS, PGM5, PGR, PHB2, PHF2, PHF5A, PHKG2, PI16, PIAS3, PICALM, PIGM, PIK3C2G, PIK3CB, PIK3R1, PIK3R6, PINK1, PINX1, PIP5K1A, PIP5K1C, PITPNM1, PITPNM3, PIWIL2, PIWIL4, PJA2, PKD2, PKD2L1, PKN2, PLA2G2C, PLA2G2E, PLA2G4C, PLA2R1, PLCB1, PLD3, PLEC, PLEKHN1, PLG, PLIN5, PLK1, PLK5, PLXNA3, PLXNB3, PMF1, POGZ, POLD4, POLG, POMGNT1, PON1, PPARD, PPFIA2, PPP1R12A, PPP2CB, PPP2R1B, PPP2R5B, PPP3CA, PPP3CB, PPP3CC, PPP3R1, PRCP, PRDM9, PRF1, PRICKLE1, PRKAA1, PRKACA, PRKCA, PRKCD, PRKCE, PRKCZ, PRKD2, PRKN, PRLR, PRMT6, PRMT8, PRNP, PROC, PRPF6, PRSS23, PRSS58, PRXL2C, PSEN1, PSMB3, PSMB4, PSMC6, PSMD6, PSMD7, PTEN, PTGS2, PTK2, PTK2B, PTPN1, PTPN22, PTPN9, PTPRC, PTPRE, PTPRJ, PTPRN, PTPRZ1, PUM2, PWP1, PYGO2, PYM1, QKI, RAB11B, RAB13, RAB23, RAB30, RAB35, RAB38, RABGEF1, RAC1, RACK1, RAD1, RAD51D, RAD9B, RANBP2, RANGAP1, RAP1A, RAP1B, RAPGEF2, RARB, RASGRF2, RB1, RBM22, RELA, RELN, REN, RESF1, RETREG1, RGCC, RGMA, RGS11, RGS16, RHBDD3, RHEX, RHO, RHOD, RHOG, RHOV, RICTOR, RIGI, RILPL2, RIMBP3C, RING1, RIPK1, RIPK2, RNASE8, RND1, RNF14, RNF168, RNF207, RNF40, ROR1, RPGRIP1L, RPL13A, RPL26, RPL26L1, RPL35A, RPL37, RPL37A, RPL38, RPN2, RPS15, RPS16, RPS24, RPS25, RPS27L, RPS28, RPS3, RPS6KB1, RRP1B, RRP7A, RSPH1, RTN4R, RUFY4, RUNX2, RYR2, SAR1A, SASS6, SAXO2, SBNO2, SC5D, SCARB1, SCFD2, SCN2A, SCN4A, SCTR, SDCBP, SDHAF2, SEC23IP, SELENOT, SEMA4C, SEMA5A, SEPTIN8, SERPINE1, SERPINE2, SESN1, SET, SFPQ, SFRP1, SFRP4, SGK3, SGPL1, SH3GL1, SHANK2, SHLD2, SHROOM2, SIGLEC15, SIN3A, SIPA1L3, SIRT1, SIRT2, SIRT6, SIX1, SKA1, SKI, SKIL, SLAMF8, SLC10A5, SLC15A2, SLC16A5, SLC17A7, SLC1A3, SLC1A6, SLC20A2, SLC23A1, SLC24A3, SLC25A24, SLC25A5, SLC27A1, SLC2A1, SLC30A8, SLC33A1, SLC35H1, SLC37A2, SLC38A1, SLC39A4, SLC39A5, SLC45A1, SLC47A1, SLC4A5, SLC5A1, SLC5A8, SLC67A1, SLC6A1, SLC6A18, SLC6A7, SLC8A3, SLC9A3, SLC9A4, SLC9A5, SLC9B2, SLITRK1, SLITRK6, SLN, SLX1A, SMAD3, SMAD9, SMARCB1, SMARCD3, SMIM22, SMO, SMOC2, SNAP23, SNAP25, SNRNP35, SNRPB2, SOCS1, SOD2, SORCS2, SOST, SOSTDC1, SOX17, SOX18, SOX21, SOX9, SP100, SPAG16, SPNS2, SPP1, SPRR1B, SPRTN, SPSB4, SPTBN2, SRCIN1, SRD5A1, SRD5A3, SREBF1, SRF, SRI, SRPX2, SRR, SRSF7, SSTR2, SSTR5, SSX2IP, ST6GALNAC6, STAC2, STARD3NL, STAT3, STAT5A, STAT6, STAU1, STBD1, STIM1, STIMATE, STK36, STK38, STOM, STOML2, STT3A, STX1B, STXBP3, STXBP5, SUCNR1, SULT2B1, SUPT16H, SUPT20H, SUPT6H, SURF1, SUV39H1, SYBU, SYK, SYNE2, SYT1, SYT2, SYT3, SYT5, TACSTD2, TAFA3, TAOK1, TASOR, TBC1D22A, TBC1D25, TBL1Y, TBL2, TBPL1, TBX2, TCAF1, TCF21, TCN1, TENM4, TERF1, TERF2IP, TET1, TFAP2B, TFF3, TFRC, TGFB3, TGFBR2, THAP4, THBS1, THOC6, TICAM1, TIGIT, TIPARP, TIRAP, TLE5, TMBIM1, TMC6, TMC8, TMED10, TMEM119, TMEM190, TMEM97, TMPRSS3, TNC, TNF, TNFAIP1, TNFAIP3, TNFSF10, TNKS, TNNI1, TNNT3, TNPO1, TNRC6C, TOP1, TOPBP1, TP53, TP53AIP1, TP53BP1, TP53BP2, TPCN2, TPD52, TPH1, TPM1, TPMT, TPR, TRAF1, TRAF6, TRAM1L1, TRAPPC10, TRAPPC2L, TRAPPC6B, TRAPPC8, TREM1, TREM2, TREX1, TRIB3, TRIM5, TRIM6, TRIM62, TRIM71, TRIP11, TRIP13, TRIP4, TRMT2A, TRMU, TRPC3, TRPM2, TRPM4, TRPV1, TRPV2, TRPV4, TSC1, TSPOAP1, TTBK2, TTC23L, TTLL4, TTR, TUBA3C, TUBA3E, TUBB, TUBB3, TWF2, TWIST1, UBA1, UBE2M, UBE2Q1, UBE2V2, UBE3A, UBQLN2, UBR3, UBTF, UBXN1, UCK2, UCP1, UGT2B15, UHMK1, UHRF1, UIMC1, ULK1, UQCRFS1, USP10, USP17L2, USP30, USP51, VAPB, VASH2, VASN, VASP, VCAM1, VCL, VCP, VDAC1, VDAC2, VEGFA, VIL1, VPS13C, VPS33B, VPS35, VPS37D, VPS45, VPS4B, VPS72, WAC, WASHC2C, WASL, WBP11, WBP1L, WDR13, WDR19, WDR45, WEE1, WFDC3, WFIKKN1, WFS1, WIPI1, WIPI2, WNK1, WNK3, WNT1, WNT3A, WNT4, WNT7A, WRN, WWOX, XCL1, XCL2, XIAP, YWHAE, ZACN, ZBTB1, ZC3H12A, ZC3H12D, ZDHHC21, ZEB1, ZFP36, ZFP91, ZFY, ZNF205, ZNF207, ZNF451, ZNF488, ZNF526, ZNF540, ZNF550, ZNF648, ZNF675, ZNRF4, ZP4, ZW10

Column: mmc5.xlsx-h_all_v2022_1_Hs_symbols-Unnamed_133
Genes (1435): AADAT, AAMP, ABCD1, ABCE1, ABHD16B, ABI1, ACAP3, ACD, ACE, ACHE, ACOX2, ACSS1, ACTN3, ACTR3B, ACVR2A, ACVRL1, ADAM17, ADAMTS1, ADAMTSL4, ADAR, ADCY10, ADCY8, ADCYAP1R1, ADGRL4, ADORA1, ADORA2A, ADPRHL1, ADRA2C, ADRB2, ADSL, AEBP2, AFG3L2, AGGF1, AGPAT3, AGTR1, AGTRAP, AIRE, AK1, AKR1C3, AKT2, ALAS2, ALDH1A1, ALG13, ALK, ALOX12B, AMFR, AMN, ANAPC15, ANKRD1, ANXA1, ANXA2, ANXA3, AOAH, AP1B1, AP1S1, AP3M1, APBA1, APEX1, APH1A, APOB, APOBEC3H, APOE, APPL1, AQP1, AR, ARAP2, ARAP3, AREL1, ARF6, ARG1, ARHGAP17, ARHGAP39, ARHGEF10, ARHGEF17, ARID4A, ARK2C, ARRB1, ARRB2, ARTN, ARX, AS3MT, ASAH1, ASH1L, ASIC1, ASTN2, ATAD1, ATAD2B, ATAT1, ATE1, ATG14, ATP11B, ATP13A4, ATP1A1, ATP1A2, ATP1A4, ATP1B1, ATP2A3, ATP2B1, ATP2B4, ATP5IF1, ATP5MF, ATP6AP1, ATP6V0A1, ATP9B, ATPSCKMT, ATR, AUH, AURKA, AURKAIP1, AVPR2, AXL, B2M, B4GALT2, BAD, BAG3, BAK1, BAX, BBC3, BBS4, BCAP31, BCL10, BCL2, BCL2L1, BECN1, BECN2, BGN, BIN1, BIRC3, BIRC5, BLOC1S3, BMAL1, BMP10, BMP2, BMP4, BMP5, BMPER, BMPR1B, BNIP3, BOD1L1, BRCA2, BRCC3, BSND, BST2, BTG1, BTK, BTN3A1, BUB3, C15orf62, C1QL4, C1QTNF1, C1QTNF3, C1orf146, C2CD5, C4B, C5AR2, CA2, CABP5, CACNA1C, CACNA1H, CACNG4, CALCR, CANX, CARD8, CARD9, CARMIL2, CASP4, CASP7, CASP9, CAV1, CBARP, CBFA2T2, CBLC, CBLN2, CBY1, CCBE1, CCDC134, CCDC88A, CCKBR, CCL19, CCL3L1, CCN1, CCN4, CCNB2, CCR1, CCR2, CCSAP, CD109, CD1B, CD247, CD2AP, CD300A, CD36, CDC20B, CDC27, CDC37, CDC42, CDC42EP4, CDH19, CDHR5, CDK16, CDK5R1, CEP152, CEP290, CEP295, CEP57, CEP89, CERS3, CFAP418, CFD, CFTR, CGAS, CHCHD2, CHD2, CHD3, CHEK2, CHIT1, CHMP4A, CHMP4C, CHMP6, CHMP7, CHODL, CHRNA2, CKMT1A, CLASP1, CLCN2, CLCNKA, CLDN19, CLDN6, CLEC16A, CLEC4G, CLIP2, CLMP, CLN3, CLN6, CLOCK, CLP1, CLTA, CLTC, CLU, CLVS2, CLXN, CNGB1, CNOT1, CNOT12, CNOT3, CNOT4, CNOT9, CNTNAP1, CNTNAP2, CNTNAP4, COL11A2, COL1A2, COL3A1, COL4A3, COL5A2, COL6A1, COMMD1, COP1, COQ2, CORO1C, COX15, COX20, COX7B, CPAP, CPLX3, CPM, CPNE9, CPOX, CPSF3, CPTP, CR1, CRACD, CRB1, CRHBP, CRHR1, CRKL, CRTC1, CRYBA4, CRYZL2P-SEC16B, CSF1R, CSF2, CSPP1, CTLA4, CTNNA1, CTNNBIP1, CTPS1, CTSA, CTSB, CTSH, CTSZ, CUBN, CX3CL1, CXADR, CXCL10, CXCL11, CXCL12, CXCL17, CXCR4, CYB561, CYCS, CYFIP1, CYLD, CYP17A1, CYP19A1, CYP2E1, CYP51A1, DAB2IP, DAG1, DAXX, DAZ3, DAZL, DCHS1, DDA1, DDX39B, DDX3X, DEFA1B, DEFB103B, DERL3, DFFA, DGKH, DHDDS, DHX30, DIABLO, DIAPH1, DIMT1, DIS3L2, DKK1, DLG1, DLGAP5, DLL1, DLST, DLX1, DMAC2L, DMTN, DNAAF4, DNAH2, DNAJC3, DNM1, DNMBP, DOT1L, DTX3L, DUOX2, DUSP1, DUSP10, DUSP7, DXO, DYNC1H1, DYNC2H1, DYRK1A, E2F2, E2F7, ECD, ECE1, EDAR, EDEM2, EEF1A2, EEF2K, EFNA3, EGF, EGFR, EGR1, EGR2, EHD4, EHHADH, EHMT1, EIF2AK3, EIF4E3, EIF4G1, EIF4G2, EIPR1, ELF3, ELK1, ELK4, ELOB, ELOVL1, EMILIN1, ENC1, ENPP2, ENTPD2, EP300, EPB41, EPHA1, EPHA2, EPHA3, EPHB1, EPPIN, EPS8L2, EPYC, ERAP2, ERBB4, ERCC3, ERLIN2, ERN1, ERRFI1, ESPNL, ETAA1, ETFDH, EXOC8, EXOSC2, EXOSC6, EZH2, F2, F2R, F2RL1, F3, FAAP24, FABP5, FBN1, FBXL8, FBXO7, FBXW7, FCGR2B, FER1L5, FERMT1, FFAR3, FGB, FGF10, FGF19, FGF2, FGF21, FGF4, FGF7, FGFBP1, FGFR1, FGFR1OP2, FGFR2, FGFRL1, FGG, FHL1, FHL2, FLCN, FLNA, FLRT3, FMR1, FN1, FNBP1, FOXA1, FOXC1, FOXI1, FOXO3, FOXP3, FRG1, FST, FUT7, FXN, FXR2, FXYD7, FZD5, FZD6, FZD9, G6PC1, GABARAPL1, GABARAPL2, GABRA6, GABRG2, GABRP, GABRR1, GAD2, GADD45A, GAL3ST3, GALK1, GALNT8, GAPDH, GAS2, GATA1, GATA3, GATA4, GBA3, GCDH, GCLC, GCSH, GDNF, GEMIN2, GFPT1, GGH, GHRL, GIPR, GLI3, GNA11, GNAS, GNG12, GNPAT, GNS, GOLGA2, GOLIM4, GP1BB, GP5, GPAT2, GPC4, GPER1, GPHRA, GPLD1, GPR12, GPR17, GPR32, GPR35, GPR55, GPX4, GRB10, GRB2, GREM1, GRHL1, GRIA2, GRIK1, GRIK3, GRIK5, GRIN3B, GRK5, GSDMD, GSK3A, GSN, GSPT1, GSTM4, GSX2, GTF2A1, H1-8, H2AC17, H2AC4, H2AC8, H2BC3, H2BC6, H2BC8, H2BC9, H3-3B, H3-5, H3C6, H3C7, H4C4, H4C5, H4C6, H4C9, HAND1, HAS2, HAUS8, HCK, HCLS1, HCRTR2, HDAC1, HDAC4, HDAC9, HELB, HEPACAM2, HERC3, HGF, HHEX, HIPK1, HLA-A, HLA-C, HLA-DMA, HLA-DQB1, HLA-DRB1, HLA-E, HMBOX1, HMGA1, HMGB1, HMGB2, HMGCR, HMSD, HNF4A, HNRNPH2, HNRNPK, HNRNPL, HNRNPU, HOOK3, HOPX, HOXA7, HOXC8, HOXD11, HP, HPCA, HPGD, HPRT1, HPX, HRAS, HRH2, HS3ST3A1, HSD11B1, HSF2BP, HSPD1, HTR2A, HUS1, IARS2, ICOSLG, ID2, IFI6, IFITM3, IFNA1, IFNA10, IFNA6, IFNG, IFNL3, IFT52, IGF2, IGFBP2, IGFBP3, IGFBP4, IK, IKBKE, IL10, IL12B, IL13, IL17F, IL1A, IL1B, IL27, IL33, IL33R, IL34, IL4, IL6ST, IMPACT, ING2, INHBB, INPP1, INPP5B, INPP5D, INPP5J, INPP5K, INS, INSL3, INTS12, INTS13, IPO5, IQCB1, IRAK4, IRF1, IRF6, IRF8, IRGM, IRS1, IRX1, ITCH, ITGA3, ITGAV, ITGB1, ITGB6, ITGB7, IVD, JAK3, JAM3, JARID2, JDP2, JMJD4, JOSD1, JTB, JUNB, KANK1, KATNAL1, KCNA1, KCNA7, KCNAB1, KCNE1, KCNE4, KCNH5, KCNIP4, KCNK10, KCNN4, KCNV2, KCTD13, KDM1A, KDM5A, KDM6A, KHDRBS3, KIAA0319, KIF11, KIF18B, KIF1A, KIF26A, KIF2C, KIF5C, KLF17, KLF4, KLHL3, KLHL40, KLK5, KRIT1, KRT35, KRTAP10-12, KRTAP10-2, KRTAP24-1, LACRT, LALBA, LAMA5, LAMP1, LARP4, LBP, LCAT, LCE1C, LEF1, LEFTY2, LEP, LGALS8, LGALS9, LGR6, LIF, LIN28A, LMAN1L, LMO3, LMOD3, LMTK2, LOXL4, LPCAT1, LPIN2, LRP2, LRP4, LRP5, LRP6, LRRC26, LRRC38, LRRC55, LTA, LTBP1, LTBP4, LTBR, LTN1, LYNX1, MACROH2A1, MAGI2, MAP1S, MAP2K7, MAP3K7, MAP6, MAP9, MAPK1, MAPK3, MAPKAPK3, MAPRE3, MAPT, MAS1, MC5R, MCM7, MCM8, MDK, MDM2, MDM4, MEAF6, MECP2, MED20, MEF2C, MESP1, MET, MFHAS1, MGAT4B, MID2, MIF, MISP, MLXIPL, MMD, MMD2, MMP26, MOB2, MORC2, MORF4L2, MOSPD2, MRAP2, MRC1, MREG, MRPL40, MRPL47, MRTFA, MRTO4, MSH2, MSL3B, MSX1, MSX2, MT-ND5, MT3, MTA1, MTM1, MTMR12, MTOR, MTRR, MUC5AC, MUC6, MYBL2, MYCL, MYDGF, MYH9, MYL2, MYLK3, MYO1G, MYO5A, MYOF, MYOG, N4BP3, NAAA, NABP2, NACA, NACA2, NAIP, NANOS1, NANP, NAPA, NAT10, NBDY, NBN, NCBP2, NCK2, NCOA3, NCOR1, NCOR2, NDST1, NDUFA11, NDUFA12, NDUFA13, NDUFA8, NDUFA9, NDUFB2, NDUFB3, NDUFB7, NDUFB8, NDUFS1, NDUFV3, NECTIN1, NEFH, NEK10, NEK7, NEK8, NETO1, NEURL1, NEUROD4, NEXMIF, NFASC, NFKB1, NFRKB, NGF, NHERF1, NKAIN4, NKD2, NKIRAS1, NKX3-1, NKX6-1, NLGN1, NLGN2, NLGN4X, NLRC4, NLRP10, NLRP4, NMI, NMUR2, NOD2, NOLC1, NOTCH1, NOTCH2, NOTUM, NOX4, NPAS4, NPPA, NPS, NPSR1, NPTX1, NR1H2, NR2F2, NRAS, NRG1, NRGN, NRP1, NSA2, NSD2, NSFL1C, NSUN6, NTF3, NTRK2, NTSR1, NUDT12, NUFIP1, NUP155, NUP210, NUP35, NUP85, NXF3, OCRL, OGT, OMA1, OPHN1, OR13C8, OR1N1, OR2AP1, OR2L2, OR4D2, OR4D6, OR51V1, OR52B2, OR5M8, OR6C3, OR8D1, ORAI3, OSBP, OSBPL8, OSGEPL1, OTOP2, OXER1, OXT, P2RX4, P2RX7, PA2G4, PACSIN1, PAK1, PAK2, PARD3, PARP1, PASK, PAX8, PCDHB16, PCNT, PCYOX1, PDCD1, PDE10A, PDE4B, PDE4D, PDE6G, PDGFD, PDGFRA, PDGFRB, PDK1, PDPK1, PECAM1, PEF1, PER2, PFDN4, PFN4, PGAM2, PGAP1, PGAP3, PHB1, PHB2, PHF10, PHF2, PHF24, PHLDA2, PIAS2, PIEZO1, PIGV, PIH1D1, PIK3C2A, PIK3C3, PIK3CA, PIK3CD, PIK3CG, PIKFYVE, PIN4, PINK1, PINX1, PIP4K2C, PITX2, PKD1, PKD2, PKLR, PKN2, PKN3, PLA2G1B, PLA2G7, PLAUR, PLB1, PLCG2, PLCZ1, PLD6, PLET1, PLK2, PLXNC1, PLXND1, PNLDC1, PODXL, POGLUT3, POLA1, POLH, POLR1C, POMZP3, POU3F1, POU4F1, PPARA, PPBP, PPEF2, PPIA, PPM1F, PPP1CC, PPP1R1B, PPP2CA, PPP2CB, PPP2R1A, PPP3R1, PPP3R2, PRDX3, PRELID1, PRKAA1, PRKAA2, PRKAG1, PRKAG2, PRKCA, PRKCD, PRKD1, PRKD2, PRKG1, PRKN, PRMT1, PROM2, PROX1, PRPF19, PRRX1, PRX, PSD3, PSEN1, PSEN2, PSENEN, PSG1, PSMA3, PSMB4, PSMB8, PSMC1, PSMC2, PSMC3, PSMC6, PSMD11, PSMD13, PSMD4, PSMD5, PSME1, PTAFR, PTCD2, PTGER1, PTK2, PTK2B, PTN, PTPN23, PTPN3, PTPN5, PTPRG, PTPRJ, PTPRN2, PXN, PYCARD, PYGO2, RAB11A, RAB11FIP2, RAB27A, RAB31, RAB38, RAB3A, RAB3GAP1, RABEP2, RAC1, RAC3, RAD54L2, RAD9A, RAE1, RAF1, RAG1, RALGAPA1, RANGRF, RARG, RASAL1, RB1, RBPJ, RBPMS2, RC3H1, RC3H2, RCC2, RDH10, RDH16, RELCH, REST, RETSAT, REV3L, RFPL1, RGL2, RGL3, RGPD1, RGS9, RHNO1, RHOBTB3, RHOV, RIPK2, RNF139, RNF144A, RNF187, RNF19A, RNF19B, RNF6, ROCK2, ROS1, RPA1, RPA2, RPL29, RPL38, RPP25, RPS15A, RPS2, RPS26, RPS27A, RPS27L, RPS29, RPS6KA6, RPS6KB1, RPSA, RPTOR, RTEL1, RTN4R, RUNX1, RWDD1, RXFP2, RXRA, RYBP, RYK, S100A12, S100A6, SAA1, SART3, SASH1, SBK1, SBNO2, SCAMP1, SCARB1, SCN10A, SCN4B, SCNN1B, SDCBP, SDE2, SDK1, SDR16C5, SDR9C7, SEH1L, SELE, SEMA3D, SENP1, SENP2, SEPTIN14, SEPTIN2, SERP1, SERPINA10, SERPINA5, SET, SETD1A, SETD5, SFRP1, SFRP2, SFSWAP, SFTPA1, SFXN3, SH2D1B, SH3GL3, SH3GLB1, SH3PXD2B, SH3RF1, SHANK3, SHLD1, SI, SIGIRR, SIN3A, SIPA1, SIPA1L1, SIRT4, SIT1, SKA3, SKI, SLC12A1, SLC12A2, SLC16A4, SLC17A6, SLC22A1, SLC22A13, SLC25A18, SLC25A31, SLC25A4, SLC25A46, SLC25A6, SLC29A2, SLC2A10, SLC2A8, SLC35G1, SLC38A9, SLC44A3, SLC45A2, SLC46A2, SLC4A3, SLC52A3, SLC5A4, SLC6A14, SLC6A2, SLC6A20, SLC6A8, SLC7A8, SLC9A1, SLC9A5, SLC9A9, SLITRK5, SMARCC1, SMC5, SMCR8, SMG7, SMO, SNAI2, SNW1, SNX27, SNX3, SOAT1, SOCS5, SOD3, SOS2, SOX15, SOX4, SOX9, SP1, SP5, SPAG6, SPARC, SPATA13, SPATA18, SPEF1, SPEF2, SPHK1, SPHK2, SPIDR, SPINK14, SPNS2, SPPL3, SPRED1, SPRR2B, SPTBN4, SPTLC2, SRC, SREBF1, SREBF2, SRPX2, SRRM1, SRRM2, SRRT, SSNA1, SSPN, SSTR3, SSTR5, ST6GALNAC4, STAC2, STAG1, STAT3, STAU1, STAU2, STC1, STK11, STRN, STX1A, STX4, SUGP1, SULT1A2, SULT1C3, SULT2A1, SUMO1, SUPT16H, SUPT5H, SVBP, SVIL, SWAP70, SYCE1, SYK, SYNE2, SYNPO, SYTL4, TACR2, TACR3, TADA1, TADA2B, TAF12, TAF7L, TAF9, TAP1, TARBP2, TBC1D16, TBCB, TBX2, TBX5, TCAP, TCN2, TCTN1, TDP2, TEAD1, TERF2, TESC, TFAP4, TFIP11, TGFB1, TGFB3, TGFBR2, TGFBR3, TGM3, TGOLN2, THOC6, TIAM2, TIFAB, TKTL1, TLR2, TLR9, TMED7, TMED9, TMEM102, TMEM38B, TMEM98, TMSB4X, TNF, TNFSF14, TNFSF4, TNKS2, TNNI3, TNR, TOP2B, TOP3A, TOR1B, TP53, TPT1, TRAF2, TREM2, TREX1, TRH, TRIM25, TRIM27, TRIM39, TRIM5, TRIM71, TRIM72, TRMT10A, TRMT10B, TRPC6, TRPM2, TRPM4, TRPM5, TRPV1, TRPV3, TRPV4, TSC1, TSG101, TSKU, TSPAN13, TTBK1, TTC8, TTK, TTLL1, TTLL9, TUBA1A, TUBA8, TUBB2A, TUBB8, TUBGCP5, TUFM, TUT4, TWIST2, TXNDC12, TYRO3, U2AF1L4, UBA1, UBA7, UBC, UBE2W, UBQLN1, UBR2, UBXN7, UCHL5, UCN, UCP2, UFD1, UGT2B17, UHRF1, UNC119, UNC13A, UNC5B, UQCRH, USO1, USP1, USP11, USP14, USP18, USP36, USP54, USP7, UTP25, VAMP1, VAMP3, VAMP4, VAPA, VASH1, VCAM1, VCL, VCP, VCPIP1, VDAC3, VDR, VEGFA, VEGFD, VIL1, VLDLR, VMA12, VMA22, VPS11, VPS37C, VSTM2A, VTN, WAS, WASHC4, WDPCP, WDR93, WDTC1, WFDC1, WNK1, WNK2, WNK4, WNT10B, WNT2, WNT3, WNT3A, WNT4, WNT5A, WWC1, XBP1, XCL2, XCR1, XDH, XIAP, XK, XRCC1, XRCC6, ZAP70, ZBTB17, ZBTB38, ZBTB7B, ZC3H13, ZDHHC14, ZDHHC2, ZDHHC7, ZFAND2B, ZFP28, ZFYVE27, ZNF296, ZNF304, ZNF738, ZNF784, ZNF837, ZNF93, ZP3
